Source: Rummagene, which extracts columns of genes from supplementary tables. Genes are given as human symbols even where the study used another organism, and not in the table's order.

Genes (789): ABTB1, ABTB2, ABTB3, ADRM1, AMFR, ANAPC11, ANKFY1, ANKIB1, AREL1, ARIH1, ARIH2, ARK2C, ARMC5, ASB10, ASB11, ASB13, ASB14, ASB15, ASB16, ASB17, ASB18, ASB2, ASB3, ASB4, ASB5, ASB6, ASB7, ASB8, ASB9, ATG10, ATG3, ATG7, ATRX, ATXN3, ATXN3L, BACH1, BACH2, BAP1, BARD1, BCL6, BCL6B, BFAR, BIRC2, BIRC3, BIRC6, BIRC7, BMI1, BRAP, BRCA1, BRCC3, BTBD1, BTBD10, BTBD17, BTBD2, BTBD3, BTBD6, BTBD7, BTBD8, BTBD9, BTRC, CBL, CBLB, CBLC, CBLL1, CBLL2, CCIN, CCNB1IP1, CCNF, CDC34, CGRRF1, CHFR, CISH, CNOT4, COP1, COPS5, COPS6, CPSF1, CUL9, CYLD, DCST1, DDB1, DPF1, DTX1, DTX2, DTX3, DTX3L, DTX4, DZIP3, ECPAS, ECT2L, EIF3F, EIF3H, ELOA, ENC1, FANCL, FBH1, FBXL12, FBXL13, FBXL14, FBXL15, FBXL16, FBXL18, FBXL2, FBXL20, FBXL3, FBXL4, FBXL5, FBXL6, FBXL7, FBXL8, FBXO10, FBXO11, FBXO15, FBXO16, FBXO17, FBXO2, FBXO21, FBXO22, FBXO24, FBXO25, FBXO27, FBXO28, FBXO3, FBXO30, FBXO31, FBXO32, FBXO33, FBXO34, FBXO36, FBXO38, FBXO4, FBXO40, FBXO41, FBXO42, FBXO44, FBXO45, FBXO46, FBXO5, FBXO6, FBXO7, FBXO8, FBXO9, FBXW11, FBXW2, FBXW4, FBXW5, FBXW7, FBXW8, G2E3, GAN, GMCL1, GTF2H2, GZF1, HACE1, HECTD1, HECTD2, HECTD3, HECTD4, HECW1, HECW2, HERC1, HERC2, HERC3, HERC4, HERC5, HERC6, HIC1, HIC2, HLTF, HUWE1, IBTK, IRF2BPL, ITCH, IVNS1ABP, JOSD1, JOSD2, KBTBD11, KBTBD12, KBTBD2, KBTBD3, KBTBD4, KBTBD6, KBTBD7, KBTBD8, KCNA1, KCNA10, KCNA2, KCNA3, KCNA4, KCNA5, KCNA6, KCNA7, KCNB1, KCNB2, KCNC1, KCNC2, KCNC3, KCNC4, KCND1, KCND2, KCND3, KCNG1, KCNG3, KCNRG, KCNS1, KCNS2, KCNS3, KCNV1, KCTD1, KCTD10, KCTD12, KCTD13, KCTD14, KCTD15, KCTD16, KCTD17, KCTD2, KCTD20, KCTD21, KCTD3, KCTD4, KCTD5, KCTD6, KCTD7, KCTD8, KCTD9, KDM2A, KDM2B, KEAP1, KLHL1, KLHL10, KLHL11, KLHL12, KLHL13, KLHL14, KLHL15, KLHL17, KLHL18, KLHL20, KLHL21, KLHL22, KLHL23, KLHL24, KLHL25, KLHL26, KLHL27, KLHL28, KLHL29, KLHL3, KLHL30, KLHL31, KLHL32, KLHL33, KLHL34, KLHL36, KLHL38, KLHL4, KLHL40, KLHL41, KLHL42, KLHL5, KLHL6, KLHL7, KLHL8, KLHL9, KRT8, LGALS3BP, LNX1, LNX2, LONRF1, LONRF2, LONRF3, LRSAM1, LTN1, LZTR1, MAP3K1, MARCHF1, MARCHF10, MARCHF11, MARCHF2, MARCHF3, MARCHF4, MARCHF5, MARCHF6, MARCHF7, MARCHF8, MARCHF9, MDM2, MDM4, MEX3A, MEX3B, MEX3C, MEX3D, MGRN1, MIB1, MIB2, MID1, MID2, MKRN1, MKRN2, MKRN3, MNAT1, MOCS3, MPND, MSL2, MUL1, MYCBP2, MYLIP, MYNN, MYSM1, NACC1, NACC2, NAE1, NEDD4, NEDD4L, NEURL1, NEURL2, NEURL3, NFX1, NFXL1, NHLRC1, NOSIP, NSD2, NSMCE1, OBI1, OSTM1, OTUB1, OTUB2, OTUD1, OTUD3, OTUD4, OTUD5, OTUD6A, OTUD6B, OTUD7A, OTUD7B, PAN2, PATZ1, PCGF1, PCGF2, PCGF3, PCGF5, PCGF6, PDZRN3, PDZRN4, PEX10, PEX12, PEX2, PHF7, PHRF1, PJA1, PJA2, PML, PPIL2, PRKN, PRPF19, PRPF8, PSMA1, PSMA2, PSMA3, PSMA4, PSMA5, PSMA6, PSMA7, PSMA8, PSMB1, PSMB10, PSMB11, PSMB2, PSMB3, PSMB4, PSMB5, PSMB6, PSMB7, PSMB8, PSMB9, PSMC1, PSMC2, PSMC3, PSMC3IP, PSMC4, PSMC5, PSMC6, PSMD1, PSMD10, PSMD11, PSMD12, PSMD13, PSMD14, PSMD2, PSMD3, PSMD4, PSMD5, PSMD6, PSMD7, PSMD8, PSMD9, PSME1, PSME2, PSME3, PSME4, PSMF1, PSMG1, PSMG2, PSMG3, PSMG4, RAB40A, RAB40AL, RAB40B, RAB40C, RABGEF1, RAD18, RAG1, RAPSN, RBBP6, RBCK1, RBX1, RC3H1, RC3H2, RCBTB1, RCBTB2, RCHY1, RFFL, RFPL1, RFPL3, RFPL4A, RFPL4B, RFWD3, RHOBTB1, RHOBTB2, RHOBTB3, RING1, RLIM, RNF10, RNF103, RNF11, RNF111, RNF112, RNF113A, RNF113B, RNF114, RNF115, RNF121, RNF122, RNF123, RNF125, RNF126, RNF128, RNF13, RNF130, RNF133, RNF135, RNF138, RNF139, RNF14, RNF141, RNF144A, RNF145, RNF146, RNF148, RNF149, RNF150, RNF151, RNF152, RNF157, RNF166, RNF167, RNF168, RNF169, RNF17, RNF170, RNF175, RNF180, RNF181, RNF182, RNF183, RNF185, RNF186, RNF187, RNF19A, RNF19B, RNF2, RNF20, RNF207, RNF208, RNF212, RNF213, RNF214, RNF215, RNF216, RNF217, RNF220, RNF24, RNF25, RNF26, RNF31, RNF32, RNF34, RNF38, RNF39, RNF4, RNF40, RNF41, RNF43, RNF44, RNF5, RNF6, RNF7, RNF8, RNFT1, RSPRY1, SAE1, SF3B3, SH3RF1, SH3RF2, SHKBP1, SHPRH, SIAH1, SIAH2, SKP2, SLX4, SMURF1, SMURF2, SOCS1, SOCS2, SOCS3, SOCS4, SOCS5, SOCS6, SOCS7, SPOP, SPOPL, SPSB1, SPSB2, SPSB3, SPSB4, STAMBP, STAMBPL1, STUB1, SYVN1, TNFAIP1, TNFAIP3, TOPORS, TRAF2, TRAF3, TRAF4, TRAF5, TRAF6, TRAF7, TRAIP, TRIM10, TRIM11, TRIM13, TRIM15, TRIM17, TRIM2, TRIM21, TRIM22, TRIM23, TRIM24, TRIM25, TRIM26, TRIM27, TRIM28, TRIM3, TRIM31, TRIM32, TRIM33, TRIM34, TRIM35, TRIM36, TRIM37, TRIM38, TRIM39, TRIM4, TRIM40, TRIM41, TRIM42, TRIM43, TRIM45, TRIM46, TRIM47, TRIM48, TRIM49, TRIM5, TRIM50, TRIM51, TRIM52, TRIM54, TRIM55, TRIM56, TRIM58, TRIM59, TRIM6, TRIM60, TRIM61, TRIM62, TRIM63, TRIM64, TRIM65, TRIM67, TRIM68, TRIM69, TRIM7, TRIM72, TRIM74, TRIM77, TRIM8, TRIM9, TRIML1, TRIP12, TTC3, TULP4, UBA1, UBA2, UBA3, UBA5, UBA6, UBA7, UBE2A, UBE2B, UBE2C, UBE2D1, UBE2D2, UBE2D3, UBE2D4, UBE2E1, UBE2E2, UBE2E3, UBE2F, UBE2G1, UBE2G2, UBE2H, UBE2I, UBE2J1, UBE2J2, UBE2K, UBE2L3, UBE2L6, UBE2M, UBE2N, UBE2NL, UBE2O, UBE2Q1, UBE2Q2, UBE2QL1, UBE2R2, UBE2S, UBE2T, UBE2U, UBE2V1, UBE2V2, UBE2W, UBE2Z, UBE3A, UBE3B, UBE3C, UBE4A, UBE4B, UBOX5, UBR1, UBR2, UBR3, UBR4, UBR5, UCHL1, UCHL3, UCHL5, UHRF1, UHRF2, UNK, UNKL, USP1, USP10, USP11, USP12, USP13, USP14, USP15, USP16, USP17L2, USP18, USP19, USP2, USP20, USP21, USP22, USP24, USP25, USP26, USP27X, USP28, USP29, USP3, USP30, USP31, USP32, USP33, USP34, USP35, USP36, USP37, USP38, USP39, USP4, USP40, USP42, USP43, USP44, USP45, USP46, USP47, USP48, USP49, USP5, USP50, USP51, USP53, USP54, USP6, USP6NL, USP7, USP8, USP9X, USP9Y, USPL1, VCPIP1, VHL, VPS11, VPS18, VPS41, VPS8, WDSUB1, WSB1, WSB2, WWP1, WWP2, XIAP, YOD1, ZBTB1, ZBTB10, ZBTB11, ZBTB12, ZBTB14, ZBTB16, ZBTB17, ZBTB18, ZBTB2, ZBTB20, ZBTB21, ZBTB22, ZBTB24, ZBTB25, ZBTB26, ZBTB3, ZBTB32, ZBTB33, ZBTB35, ZBTB37, ZBTB38, ZBTB39, ZBTB4, ZBTB40, ZBTB41, ZBTB43, ZBTB44, ZBTB45, ZBTB46, ZBTB48, ZBTB49, ZBTB5, ZBTB6, ZBTB7A, ZBTB7B, ZBTB7C, ZBTB8A, ZBTB9, ZFAND3, ZFAND4, ZFAND5, ZFAND6, ZFPL1, ZNF598, ZNRF1, ZNRF2, ZNRF3, ZNRF4, ZRANB1, ZSWIM2
Column: sj-xlsx-1-jmh-10.1177_15579883251410519.xlsx-Sheet1-Gene-Symbol

Genes (123): ABTB3, ASB15, ASB3, ATXN3L, BACH1, BCL6B, BFAR, BTRC, CCIN, DDB1, DPF1, DTX4, ELOA, FBXL18, FBXL7, FBXO17, FBXO31, FBXO40, FBXO45, FBXO6, FBXO8, FBXW5, GAN, HECTD1, HECW1, HECW2, HERC2, KCNA1, KCNA10, KCNC4, KCND2, KCNG1, KCNS2, KCTD10, KCTD16, KCTD2, KCTD20, KCTD3, KCTD4, KCTD9, KLHL20, KLHL3, KLHL4, KLHL5, KLHL7, LONRF3, MIB1, MNAT1, MYLIP, NEDD4, NEURL3, PATZ1, PCGF3, PDZRN3, PJA2, PRPF19, PRPF8, PSMA7, PSMB10, PSMB2, PSMB5, PSMB6, PSMB8, PSMC1, PSMD1, PSMD2, PSMD7, PSMG1, RHOBTB1, RNF11, RNF130, RNF144A, RNF167, RNF187, RNF19A, RNF20, RNF216, RNF217, RNF26, RNF31, RNF40, SF3B3, SOCS3, SPSB3, SPSB4, TNFAIP1, TRAF5, TRIM26, TRIM27, TRIM28, TRIM31, TRIM36, TRIM37, TRIM38, TRIM43, TRIM48, TRIM65, TRIM74, TRIM77, TRIM9, TRIML1, TTC3, UBA7, UBE2E2, UBE2G1, UBE2QL1, UBE3C, UBE4B, UCHL1, UCHL5, USP13, USP2, USP25, USP3, USP32, USP36, USP37, USP5, USP6NL, VHL, VPS18, ZBTB32, ZBTB4
Column: sj-xlsx-2-jmh-10.1177_15579883251410519.xlsx-Sheet1-id

Paper: PMC12779901
